Paper: PMC7668098 (part 6 of 10)
Gene lists read by software from the paper's tables and supplementary files (Rummagene). Names were converted to human gene symbols, whatever the organism studied; row order is not kept.

Column: pnas.2011884117.sd10.xlsx-Hu_vs__Rh_DiffExpr__FC2_FDR05-Rh_DE_Glu
Genes (1306): TNNT1 NIPAL4 GKAP1 C5orf63 ABCC3 FGD2 ITIH5 TSGA10 SLC7A9 RBM41 FAM131B AFAP1L1 CARD8 CCDC136 GOLGA8A PPEF1 LTBR SERPINB1 TTYH2 GPCPD1 HMCN1 CCL25 DRC1 CRIP3 PNPLA4 PARP11 ARID3C DUSP18 POLDIP3 SNN TRPM4 COL25A1 ARMC9 CCNE2 ZNF619 SPON2 LCA5L MST1R CYBA SRSF6 WASF2 RASGEF1C SYNDIG1L ACTR5 GREB1L SAYSD1 GBP6 ZNF408 DRC7 ECM1 SLC31A1 GDPD1 KPTN BEND6 FAM117B C20orf96 STC2 GPR83 NAA16 PRTG PROP1 TSEN2 TEDC1 CAMK2N2 FOXJ2 STK10 STMND1 PDE7B PROKR2 PLAUR DIS3L ZNF503 CAVIN1 NET1 RBM4B PPIA LAPTM4A ABCC2 TMEM129 CBR1 TGFA SLC25A35 CD4 NACA2 LACTB2 ANXA3 AEBP1 SNX31 SWAP70 HTR3A TNNC1 ZNF429 HS6ST3 GBGT1 TRIM21 ANKRD35 SPDL1 COX6A1 SLITRK2 S100A1 KANK2 SLC9A3 SETD7 HEPH ABCG2 PCDHB1 ZNF566 VAV2 MYCL DSG2 CORO2A SLC25A30 MEGF8 SLC25A17 EIF2B2 UBE2L3 COL14A1 ATP4A CYP2J2 NBPF4 CFAP68 SEMA3C SLC47A1 IGLL1 CDC25A HTR2B LIN28B NOS1 ACADSB KLC2 PER3 OTOG THNSL2 CTNS CSDC2 GPATCH11 MAS1 SLC9B2 CD8B CARMIL2 TONSL SYPL2 FAM53A TSSK4 PDGFRL TTC16 BMP4 DGKG CD276 CENPM CPSF3 KCNG2 VHL TBCEL SCUBE1 SLC12A3 NDUFB2 NAALADL2 DEPP1 TGFBR3L LGALS4 MOCS1 TMEM87A SIRPG CHAF1B STAB2 FAH FANCC TSPYL5 HEATR6 RPL35A MCM2 SLC22A13 FBXL13 NCAPH2 MMP24 NAIP GALNT12 DUSP16 RHBDD3 IFT88 RGR CDC73 PTPN6 SLFN5 TRPM6 MYT1 CFAP43 KANK4 CCT6B BNIP2 CEP70 GPBAR1 ARMH1 ZNF599 ITGA4 COPS6 CNTN6 SYN2 ST13 SLC22A14 HECTD3 MGAM HS3ST1 BRCA2 EPAS1 MYO19 STRADA ZNF114 DNTT EIF2S3 RAI14 C1QL2 STK3 SWT1 TNN TCEANC2 AIRE TUBD1 ZNF572 TRPA1 TRPM8 FCRL3 BCDIN3D STUM PPP6C ZBED8 EMC10 DROSHA BPIFC MLLT6 TRHR SPAG6 ERI1 CENPK LRRIQ3 GFER METTL25B UQCRFS1 JAG1 PNPLA3 TANGO6 MOCS2 PLA2G4A EME1 SNAP29 PDYN HMMR SENP2 TMTC1 PPIL6 SF3B6 GRTP1 AK8 ETNK2 CD163 SPATA1 MYOF MRPL39 PLGRKT ATG9B ANO2 WFIKKN1 TCAIM ALOXE3 WDR3 NUGGC ODAD3 GAB3 LIPG FAT2 PLIN1 TCAP ZNF502 PSMD2 SMC1A CHRNA3 USP13 MYBPC3 SYCP3 RIIAD1 CFAP58 PRSS22 ASRGL1 SHOC2 CFI CCSAP GET1 ANP32B EBI3 STIL NDUFB11 GXYLT1 NRROS PTMA RUNX2 PLAG1 CHMP5 FAM227B RNF38 ALDH1A1 RIMS4 FAM20A DENND1C PDZD7 NR1I3 C15orf40 DHODH DYNC2I2 KDM3A WFS1 NSUN7 TTF1 ANKRD31 ADAP1 RASSF1 CDK15 MPC2 SP100 SLC4A2 SAMSN1 CD53 BBOF1 ZNF300 MYLK CACNA1F STK4 CFAP69 COL8A1 LPAR6 LRRC75A IFIT1B CCNA2 NEK5 RGS22 GINS1 IFITM10 LAMB2 RCVRN MIF4GD CRACR2A IBA57 OPALIN MT-CYB KLHL1 MAPKAPK2 RHBDF1 KIF2C HJURP UBE2Q2 ABCA13 GUCY2D ZNF790 GAS1 TMEM17 RBKS CHRDL2 FYCO1 ZFAND4 IFFO1 SMAD9 SLC2A10 SOX8 COQ10B KLHL32 DEUP1 SLC26A5 PIDD1 NECTIN4 ALDH3A2 KBTBD8 ENPP2 GNB3 TERB1 CLGN ARHGAP6 STYK1 KRT17 SCGN PTCD2 RAMP1 RBM38 SYBU TMEM82 SYDE2 NOP58 RASL11A POLR1B DNASE1L2 WDR93 HAUS1 SEPHS1 CSKMT SLC19A2 NOP16 PREX1 CSRP2 MIXL1 TCN2 LIMK2 PIGA HSD17B8 TENT5A CTSS TOPBP1 CD244 CDKN1A NEK8 EEF1AKMT1 TNFRSF1B CEP57L1 RIOK2 TMEM106C MICALL2 RDH10 MOXD1 MOB3C PML MRPL13 TRDN CBY1 HAAO ZIK1 TMPRSS7 DCAF12L2 CCDC185 FIGNL2 PHKA1 PRSS41 EXOC3L1 APOOL TBC1D8B ZNF215 BPNT1 ATP5PB MGME1 DDR2 PTPRB SLC5A8 MTHFD2 NOTCH2 FAM228B DPP7 PDRG1 LAMA1 MMUT SHKBP1 SSB BLOC1S2 DCUN1D3 PRSS55 ZNF354C SBSN ALG5 BRCA1 TCP11 SPOCD1 ASF1B F7 TAS2R1 IFI6 PALM SLITRK5 OVOL2 CCDC60 CHST9 ADAMTS12 SAP18 ANKDD1B CFAP53 DYDC1 HSPBAP1 BTG4 ALDH6A1 RDH12 SURF2 NR1I2 ZNF26 IGFBPL1 FLT3 PIGP HNRNPA0 CPLANE2 ADGRG2 TDRD12 GEMIN4 ACTN1 ECT2L ANGPTL6 ZNF454 CCDC178 BDH2 KNDC1 MCAM BMP1 HHATL SRL CCNG1 DYRK4 MPV17L2 MS4A14 SNX11 ZMYND12 ZNF691 NUBPL LITAF SLC60A1 PTCHD1 KCNN3 HNMT RACGAP1 ADAM8 LIAS FSAF1 ADGRF3 IGFL4 PMP2 CERCAM CIBAR2 RMDN3 PAPLN NUDT13 AGBL2 SHISA3 DHRS1 CCNH SLC25A20 DNAJC18 CREB3L3 RNF144B ADAM18 HAS3 CCNJL RCC1 SIMC1 CHP1 CARD6 MRPL48 CABP5 TPRX1 LRRC53 DHX35 MKRN2 ZFP2 WNK4 MACC1 STX8 CBX2 MPP4 ZNF536 IHO1 BEND4 ATF2 IRS2 CC2D2B KLHL40 FASTKD4 MKS1 WDR54 OSGIN1 VMA22 CERKL KLF3 CENPE MYCBPAP FAM221B CTSK SCUBE2 KCTD12 PANK4 RPS4Y1 ACTL7B ABCA8 PLVAP GMPR RPS21 ARHGAP1 PLCD4 FECH GRP SDR42E1 PRPF6 RMND1 TGFBR1 CALU MYO3A TRPM1 DACT2 CCDC88B RPS4Y2 ZNF567 KDR PER1 SLC9B1 YAF2 EOGT SLC1A3 NTAN1 BTG3 ZSCAN4 RPA3 RABL6 MYO1A RELB APRT ZNF19 HEPHL1 AOPEP TRIB1 TMBIM1 DCDC1 NSRP1 EIF1AY BTN3A2 SLC37A2 RBL1 IL4I1 PGAP1 NUDT12 CCDC77 TSPEAR ZNF766 ALYREF ADCY10 ADGRV1 PDSS1 FAM170A LRMDA MYO5C STAC3 EEF1B2 SURF1 FANCM MBTD1 ZC3H6 TERF1 SOSTDC1 CCDC160 FBLL1 PLCD3 SRRM5 GPR137 IRAK1 PRDX3 ARSD FGD1 EPSTI1 IL10RA ERICH2 WDSUB1 VWA3B HAP1 ZNF7 ACSF3 B3GALT5 SNRNP48 FBN2 SMIM30 UBE2V2 CMTM6 SPINK5 IL5 NID1 ZNF225 ADAMTS1 TMCO4 RNF121 ALG8 HPN OVOL1 NUP155 MRPS12 ABCD1 NDUFA1 MRPL15 TMC6 KIF23 IRAK2 MYO7A ASB5 PIK3R5 MPZL3 HMCN2 SMU1 EMILIN2 ENKD1 FKBP7 PGBD2 CFAP157 ZSCAN18 SLC52A1 ECI1 SLC27A6 ATXN7L3B SLC43A1 RNF130 CLIP1 PTPRH MAT1A TMEM202 TNC TRRAP GORASP1 LMNA F3 TRAPPC4 TMEM186 ZNF804B TACR3 TEF OAS3 MAP3K6 ACP2 CFAP20DC ADA POP5 XBP1 MAP3K19 NOP14 CCDC138 RPLP2 THEMIS2 GADL1 DHRS7B ITPKB USH1C ZNF624 SCN7A MMP21 C14orf132 LRCH1 PTCH1 ST18 FN1 TBX22 SNX32 ELOVL2 CABCOCO1 HTR1A CHAC2 NAIF1 DCDC2B TAF6L ITPRIPL1 CYRIA IGFL1 ITFG2 LIX1L MYO5B PBX4 RAB40AL CTNNAL1 CCDC157 SIGLEC1 C6orf89 ADAMTS15 HEG1 PAEP SLC26A7 PLEKHM3 ACYP2 CISD1 CAPN11 PLA2G4B WRN SCLT1 ARHGAP45 ADAMTSL4 C18orf54 SLIT3 CD300E ESPL1 CDCA4 GPANK1 PLXNB3 LIMD1 C19orf44 MAP2K6 MEDAG SIX4 CTCF CACNA1H NOVA2 PTX4 SLX9 CCDC122 CATIP SLC31A2 LAD1 RHOB POLR1E RBM44 UNC5C TTC23L GPR143 NEK3 UACA TMOD1 TGM2 TWIST1 RRAS ZNF420 SMIM3 LY6G5C SULF2 NPIPB2 C16orf96 ADRB2 PHKB VANGL2 ZNF703 MYD88 GLRX2 DQX1 TOMM22 LCN12 TNNT2 ZFP30 BORCS7 TRMT10B FNDC1 MPP3 WDR46 PDZK1 SPATA22 IL13RA1 ROR1 IRF6 PTPN9 C1QBP ARL9 PRIMPOL TAFA1 FAM43A CC2D2A MAOA PTGS1 IL20RA SMIM13 PIGK FGF2 NDUFA12 BCL2L11 CASP6 PMFBP1 EXOC2 GBP1 KIAA0825 UGT8 FZD7 AGBL1 DYDC2 DCUN1D2 PLK1 ZNF852 SENP3 PLEKHO1 MT2A TOP1MT VRK2 LACC1 MUC4 PIK3CD SAAL1 TRIM63 TTC31 MIMS1 IGDCC4 CDCP1 PSAT1 SNCAIP CCDC15 TEP1 NUDT8 INPPL1 COL6A2 H2AZ1 NFIA ANKZF1 ITGA6 ABO CCDC17 RCOR2 REDIC1 TREX2 ANXA5 CCND1 PIK3AP1 SLC67A2 MND1 BHMT2 ZWINT C1S TYR ALPK3 GSTM5 MMAA MRPL34 NSMCE1 CA12 ADAMTSL3 FGF1 MTMR8 TMT1A APBB1IP SIDT2 MRPL42 SULF1 TTC38 HELLS APOM DCTN6 MATN2 PAG1 HDX GPC4 PNP OGG1 HACL2 TIPE3 ABITRAM FMOD TRIM71 DAAM2 NCKAP5L FOXM1 SRR BLM F13A1 STK17A HPF1 FGF10 SMC5 NFE2L3 CCDC127 C12orf42 CMKLR1 DPH1 COX18 PLCXD2 TMEM143 RGS19 NFKBIZ P4HA3 OSTC LOXL3 HPS5 IRAK3 CCDC181 OASL CHID1 COQ4 CRPPA AGTRAP ANKEF1 DNAH3 BDNF HK3 EMILIN1 DNAJB5 TTLL3 ERLEC1 GSTP1 COL15A1 MIPEP AFG2B ZNF174 SNRPG SLC5A10 UBQLN2 SGK1 SPARC TXNL4B LRRC69 SNRPC MTMR6 FADS1 ITGAE TIMM10 IRAK4 PTGS2 ZBTB40 CCDC141 F2 AIF1 RAB8B RAD9A FAM187B GLT1D1 KIF26A CDK5 TXLNG PECR CKAP2L FOXL2 C21orf91 TNNC2 PIGX FAIM GNL3L TMTC4 C6orf52 ZCCHC17 VIM ZDHHC1 FOXP3 MAPKAPK3 BTF3L4 SDC2 MTFR2 USP36 MCOLN3 AIM2 VAT1 MPC1 COL13A1 HSPB6 USF3 SLFNL1 TSPAN15 AHNAK TTC27 WNT9A PGLS SYT5 FAM194C B9D2 C17orf67 TMCO6 EEFSEC ANKRD23 NETO2 MRPL1 CFAP418 ZNF239 ZNF107 CAPN14 FGD3 MTIF2 GIMAP4 GABRQ RSPH10B2 ZUP1 SLC26A6 PRPF4 CEP162 UBA7 NANP F10 CHCHD4 TPP1 MTPAP GOLGA6C GOLGA6A AKAP5 LAMB3 OPLAH WDR62 FTSJ3 ARAP3 ZNF717 BMP6 CKMT1B ZBTB32 TPTE2 ADSS1 ZNF134 LARS2 NKIRAS1 MVB12B PBLD ZNF92 EVI5 CALCOCO2 FAM32A EFEMP2 ITGA10 ZNF274 PVALEF ATXN7 GTF2A2 EIF4A3 STARD9 LGALS3 C6orf141 GCSAML VAV3 BHLHE22 FER1L5 CAPN12 TBL1Y ACSBG1 YIPF7 EYA2 HOMER1 RFXANK CPSF1 FHOD1 TRIM3 PIWIL1 DNAI3 ANTXR1 INHBA ZNF311 BCL7C SPHK1 MAG CR1 FUOM UBE2G1 RFC2 NPR1 ABCC10 MRPS21 BTN3A3 SHBG DDR1 WRAP53 TRMT61B CBX3 CFAP210 GLI2 TCIRG1 IFNA6 NKD2 ZSCAN1 GAB2 EFNA1 ACBD3 IKZF3 SLC17A4 AFG2A C1QTNF2 PAPSS2 PRICKLE1 CPD BRD8 B4GALT3 FRG1 PARP4 TMEM235 PCSK1 GRM8 RAB11FIP2 EZH2 ANKMY1 ST7L PGGHG HGF COQ8B ZNF579 CDK2 ARSL SRPK1 DNAH8 VPS28 PLEK DSC3 HLA-E FRMD4A RHOF AVP CNOT10 PID1 REELD1 IRF5 HMGA2 CDH26 ANKFN1 RRP9 PBX1 TNK1 MCEE IFIT2 MEPE OSGIN2 PARVB KIF7 SERPINB13 SRPX2 PLXNC1 SEC23IP MAPK13 PCK1 NHSL2 MYPN CYP39A1 CNGA3 CCL4L2 SLC12A9 FUCA1 PLCG2 SERAC1 FEM1C DCAF4L1 CLP1 TTLL4 RCOR1 MYOCD EFEMP1 PACC1 BST1 MANEA MXRA5 C5orf34 TRADD PYCR1 IL4R BRDT ZNF669 ANP32A NLRP6 EGLN3 SHROOM1 ZNF442 ARL14EP ZNF45 DTHD1 METTL16 PSD2 TMEM135 ANGEL2 SHISA2 PSME1 ADAMTS16 SPP1 MDC1 BORA PAOX HTR4 CCDC83 CAV1 CARD14 FAM81A SINHCAF STKLD1 EPN3 KATNA1 SNTG2 MANBA CEP19 PARS2 ADAM9 WWC3 CHRNB1 TUBG2 DHX58 MRPL36 BTNL3 POU3F2 DNAI7 TP53INP1 MAPRE2 NRG4 DPH5 RSPH10B UQCC3 MLLT11 SPATA19 PTEN GCGR JAML LMAN1 NDUFB10 DNAJB13 MPZL1 ADGRD1 ENDOU CEP104 SRD5A2 DCAF8 SGMS2 DAPK3 MOSPD1 FANK1 UTF1 KLK1 SIPA1 AKAP3 SPMIP7 ZNF354B CHUK SRPK3 USP3 ACADL MMD2 TXN2 ADGRG6 WSCD1 PAN2 NHSL3 MCUB POU3F3 RPL7A PPP1R37 ORC5 ATP8B3 MEIOB SWI5 INPP5A NCAPH GGH FANCE COL4A2 ZNF16 HSD17B6

Column: pnas.2011884117.sd10.xlsx-Hu_vs__Rh_DiffExpr__FC2_FDR05-Hu_DE_GABA
Genes (1574): NIPSNAP3B ARK2C TIMM23B HSPB3 KCNE1 RAB37 SNRPA1 PKD1L1 SLC12A1 NQO2 IL17RC UCP3 MKKS BRD1 FADS6 WBP2NL HES4 CMPK2 ASIC3 SCARA5 SRGAP2 ZMYND19 CLYBL MIS12 HEATR4 RARRES2 GYS1 TMEM230 ABCA9 REV3L CTBS PAQR4 SPESP1 PRCP PIGBOS1 UPF3A NR1H3 RPS19BP1 CD200R1 ACADVL ATP10D FBXW5 C1QTNF6 CAP2 TUBE1 STX2 REC8 LYRM2 LRP2BP DDX19A TRPA1 INCENP ZIM2 ANKRD45 SVIL CD274 DMKN CFAP161 SSNA1 MED9 OAF RPL26 DLL4 GLIPR1L2 LRRC20 RPAP2 PRSS12 WDR90 FN3K SOX12 CIMAP3 PRLHR CDK9 L3HYPDH RIC3 ADGRF1 BTD CKAP4 SLC17A8 NUDT7 POMT1 EBPL COL28A1 TDRP NLRP14 PSME2 MRI1 GOLGA8Q TRIM54 ZNF879 TIMM10B PARP3 PRDX1 ACCS DBH NOS2 TCF25 ACAD11 POM121C HSPB8 HMGB2 ALDH1A3 HGF ANXA7 H4C6 CELF1 SHC1 PRRT4 DNAJB6 RAB11B POLR2J ECHDC2 IFT27 B4GALNT3 DNAH2 TACC3 TMEM116 CCDC93 C21orf58 PNPO SAMD9 INTS4 AGMAT RAB3IP PKD1L3 APC2 FBLN5 CROCC HDDC3 NAA38 FASTKD2 PHOSPHO1 TMA7 PLA2G4A TLR10 STEAP1 IGSF10 CRAT SCN11A ZNF875 TRIM69 PCDHA6 PYROXD1 CALY PTGR1 FAM110B IDUA POLR2H ADPGK KXD1 GSE1 INAFM2 PAH C9orf72 SH3KBP1 ERBB2 RNF7 PCCB CFAP96 NUP42 SPATA24 POLR2I ZGRF1 NXN RAB26 MSX1 ENDOV AOX1 H3-3B SRRM3 ATP5MC2 REXO2 LSS DISP3 COBLL1 RCL1 SYCP2L TFAP2E LHPP MCM7 B3GALT9 DDX60L LTBP4 IKBKE OR2L8 ZNF260 DMAP1 NRSN2 ZNF250 WDR53 CHCHD6 MED22 CAPN1 UBLCP1 DDX19B SPX ARAP1 AR ZNF35 COX15 PODXL EIF3CL CCDC43 ZNF430 MORN3 TEKT3 CHTF8 FBXO40 MYRFL CDK8 AHCY ZNF280A BACE2 ADGRA3 PARP2 FAM50A FLT3 RTEL1 MORN1 LCMT2 TSC22D3 NINL UBAP1L FLACC1 KLF13 ADAT1 MRPS30 SYNPO2 ABHD3 PIGL RET DKK1 TRPM3 EDNRA CDCA7 MAFF NAT9 PSMG2 BCL2 RANGRF MSH2 FASTK CLSPN COL23A1 DHCR7 COL21A1 MTMR4 SORBS3 HLA-DMA COXFA4L2 RANBP17 MSMO1 SMPD4 KLF8 SYT17 WARS1 TDRD5 OPN3 SOHLH1 HSD11B1L SH3BGRL FAM221A UBXN10 WNT2 SERP1 ANAPC15 JAK1 FZD5 VEPH1 MLST8 OBSCN PMVK CILP PLEKHM1 MYH11 CYP2E1 TRIM73 TRIM47 RAB3IL1 ZNF543 SLC35A3 RBM11 FSTL3 MIX23 ARLN RPS29 MRAP2 GLS2 COX17 PNCK NDUFV1 CCDC85B SLC41A3 HSF4 STAT3 HAS1 HMGB3 AP1S3 DPM2 EGF PCNT HLA-F USP6NL GGT1 DPYD TAGLN2 ACKR3 COMMD2 KIAA0040 NKAPL DND1 ZDHHC3 MYO1E TCEA3 CHRDL1 ACP6 MAMDC4 TOGARAM2 FAM163B PRPF31 ZNF593 XRRA1 ZBTB48 TTC29 PISD PIGO HCN3 SFXN2 SMIM17 BAHCC1 STAG3 C7orf25 SLC27A3 GPR61 RAD52 LRRC23 MYH9 ZNF726 COL12A1 ARHGAP19 SPAG16 PCARE KLHL35 BRD3OS NUDT10 DZIP1L CCDC102B PCDH11X RNASEH2C DCN HEXIM2 SPHKAP PROSER3 CRELD2 KCNJ9 SPATA7 ADHFE1 DSP GUCA1A DMC1 UGGT2 PFN2 GLYCTK OTULINL ATP6V1F SEC14L4 ENTPD6 WDR75 MRPL10 GCA HDHD2 COQ5 MYH3 CYB5R1 GRAMD2B RSPO3 ZNF594 STPG1 DNAJC5G ASAP3 IGF2BP2 MSH4 EFHC1 ACSBG2 ATP5PF ADI1 GAA RPL39L PRELID2 TIMELESS SLIRP RASGEF1C B3GAT2 LHX2 IRF1 TSNARE1 FICD PUS7L CIRBP ZNF518B EFCAB10 CZIB NAAA HEMK2 TSHR POLR3H VMO1 SPATC1L PLPP5 SPA17 LIG4 ZNF211 PLAAT5 ARHGEF10L ZNF768 ZFAND2B LMO3 CCDC171 RPL28 REL LRIT3 DEPP1 CCDC175 EXOSC10 ERV3-1 ZNF816 C1orf115 PPDPF DSPP BPHL TEFM FPGT NPPC KRABD1 SORD ACOT8 LRRC75B BDH1 MRPS23 CAPN13 STX10 INVS QPCTL ODF2 GPRIN2 TMEM126B CYP4X1 RSKR SBDS CDHR1 NSL1 VPS37B CHMP3 NARF DUSP4 BTC RALB LGALS1 ZNF708 DOLK NOXA1 DHX37 RPS25 PRKD1 LYSMD4 YJEFN3 BRCC3 SLC16A4 FAM229B BAG3 MPV17 RGN GLI4 STX1A VWA2 MRPS25 ARHGAP18 ADAMTSL2 CKMT2 IGFLR1 TTC9B RIMBP3C LY6E SULT1A2 SMCO4 SYT10 TIGD7 TNFRSF1A DELE1 LTB4R RABGGTA ANKRD37 PCTP USH2A MLYCD HOOK2 FREM2 IQCH FFAR4 ARMC5 BEST4 TRPT1 MDFIC MRNIP STARD4 POLN DRC9 TMEM254 LEPR ST3GAL1 NPM2 HMGCLL1 SHISA5 NUDT2 FBXO4 NDUFB1 CRYL1 VEGFC PENK HDAC1 MEOX2 DNASE1 RFC5 SLC27A6 VPS4A SMIM19 RNF187 OST4 MTFR1 TMEM182 SEMA3D SLC7A6OS C3orf80 MYBPC1 MAN2B2 ZSCAN16 DRC2 VTI1B ATXN7L3 COL11A2 ALB IRAK2 RAD18 ALPK1 PPP1R3D INPP5F C1S ATF7IP2 KIRREL3 MRE11 ZDHHC4 CCDC106 HHIPL1 ANKMY1 RAB17 GCDH SMIM12 SLC26A4 IQCB1 GUSB C12orf60 RBM48 MCCC2 FAM184B COLQ PPP1R1C SPATA17 KCNH7 CAP1 PXDNL NOAZFP KNSTRN PTGES2 GSS ENOX2 PCDHB2 POLQ OTOGL ARSG SGSH PECAM1 YWHAH NME4 RNF169 PET117 KNTC1 DUS1L ADAM20 TSR3 SPMIP4 TIMM13 MMP17 SUPT7L CEP128 CLCN7 MOXD1 ITGB3BP ZDHHC13 IL1R1 DPH2 STEAP2 TTC7A PPARGC1B SPMIP5 COL25A1 SPATA20 SUSD5 CDC25B ICA1 SSR3 TRAPPC12 BBLN ANXA4 FAM107B CMTM8 ETFDH ACAD10 NEK6 RNASE1 PDCD7 FRZB DNASE2B KLRG1 CREBZF MICAL1 RABIF ISG20 GDPD5 TMIE CBR4 GAS2 GNPTG SDF4 KCNB2 GSDME NLRP3 SHF CCDC87 RECQL4 N4BP3 GPAT2 CIAO1 TMEM14C ZNF41 TRIM45 C19orf12 UBE2J1 ZNF396 SUOX ZFYVE19 EEF2KMT LRRN3 GNRHR SDR39U1 ITK TEX12 TXNDC12 NPTX2 HIGD2A SRFBP1 PICK1 SLC10A7 CRYAB URB1 KCNQ4 REX1BD SYT15 MUTYH ENPP3 BLCAP GAMT RAB11FIP1 RAMAC MCOLN2 TPD52L2 KIAA1614 ARPC1A RPS5 PUS7 CXCL16 C4A CERS5 RPL18 ESR2 NUDT22 TBC1D12 MOSMO TMEM160 DNALI1 WNT5B TPCN1 ACOT2 MOB3A FZD6 TGM1 UPK3B RPS15 PLEKHG5 ZNF319 KYAT3 CLIC2 METTL17 MAMDC2 GATD1 FAM227A CA13 ELOVL7 CCDC81 HMGB1 MAP3K7CL PRR5 RPS28 SLFN11 ORC3 STS MLH1 TRIB3 RNF123 FBLN1 UNC119 UBE2I TRIM67 PHYKPL CA2 CUBN WSB1 CCDC172 TRIQK BET1 PHLDA1 IGSF1 CLHC1 LRGUK ZNF333 ZNF449 CRYBG1 MRPL43 HAUS3 STYXL1 ZNF786 ENTR1 NBPF19 SEC22B SCN9A MTG1 SLC16A2 ASPDH EMC4 CRISPLD1 SULT1A1 LYN MYLK4 TTC9C CDC34 CEP290 MTFR1L MPRIP NPAS1 MPND TMOD3 SPIN4 AP4M1 SDR16C5 LRRC56 QTRT1 SHC4 TP53I13 MAX RNASET2 LY9 IQCN GDF11 MRPL28 TDRD9 CMYA5 GOLT1B CDK18 ZNF772 UBXN11 NIT1 LMOD3 CD24 WDR73 SLC35E3 DYNLT5 MAPK12 TXNDC5 LGALS3BP MTBP CAT ZC3H8 ARF3 COL6A1 GET4 KDM5D CALD1 EPS15 SHC2 RNF181 CLUL1 NECAB3 PARP16 LPAR2 SPART CDCA7L NMT2 FGF17 SMIM29 EGFL7 SEMA3F FAM167A UVSSA UBE2G2 ACD CTSA TSNAXIP1 AHI1 DEPDC1 ARHGEF15 MELTF FHIP2B RPL29 RWDD3 ZNF714 NSUN6 CCDC137 ABCB8 SERPING1 TM2D3 C20orf96 HSD17B7 IQGAP2 IMPG2 DCDC2 PI15 PMM2 PILRA ODF2L KNOP1 LRRC3 ANKRD7 SNX21 ZNF461 FAM174A PDP2 ELP5 MSANTD4 TSPAN9 CAMKMT CNPY4 SPATA25 CYP1A1 KCNA5 TTF2 ATAD3B RNF175 KLC1 MASTL RAB8A UPB1 COIL SLC66A1 SPEF2 NADSYN1 SPSB2 S100A6 GBP2 EPS8L2 CEACAM19 FOXRED2 METTL26 SLCO4C1 DCAKD MNMIP1 SPDYE16 HDDC2 ATP5MC1 PRMT8 RPL35 ZNG1A CENPW CNTN3 CCDC191 ACAA1 RBM47 PCDH7 DDA1 SNRNP70 CLDN4 JPH3 SLC25A39 HBEGF CCDC78 IL17RE IZUMO4 PWWP2B FAM185A ITGA3 PCDHA4 ISG15 SMC2 NAA10 MAST4 CRYGS PARPBP ASB8 SUSD2 RBMX2 SELENOO TPM4 NAGK C2orf92 COL26A1 LSP1 DMWD BCO2 TRIM16 EFCAB6 GAS6 CTH HLA-C THAP8 EOLA2 EIF4E1B ARHGEF26 IGF2BP3 LRRC1 CTSZ TUFM AMER3 ALDH1L2 SKOR1 TMEM101 CAPN10 SSH3 MX1 CHRNA4 RBP4 DACH2 SYCE1 ARID3B TAF7L PNKP DHRSX RIBC2 THOC3 ATP8B4 PTP4A2 ACADM TBCK ADAMTS20 PLCD1 RBM6 PAQR7 CNIH3 TTC39A PLA2R1 RENBP SRSF8 GLIS1 CYP2C8 MTX1 BID ZBBX DNAJC12 GALR1 DNAAF11 B4GALNT1 PRKAA1 FZD3 TAFA4 SLC15A2 NECAB2 SCNN1D TMEM63A PLSCR1 CCDC125 NCR3LG1 ZNF276 TDRD3 ARHGAP27 CASTOR2 ABCA6 WDR86 OSTN WHAMM DTX2 FLNC TCIM FAM110C COA6 ARHGEF28 MON1B ING5 QRICH2 MSL1 MST1 ZNF718 CMC1 STAR ADAMTS7 UBE2L6 BRME1 COL7A1 IL16 BEX5 MATCAP1 MSTO1 DCAF4 SCX NIPSNAP3A TUBA4A NRBP2 GOLGA8B FAM219B PDPN ZNF66 RAD50 ZMAT4 TIMM29 CIMIP2C FTCDNL1 JRK TMED2 FGD5 LRRC37A2 FASTKD3 CHAF1A TRPC6 ZNF793 CDR2 HAGH MTR KIZ RPL26L1 APOL2 PDAP1 ZNF133 SERPINB6 SPAAR MEPE AKT2 CREG1 KITLG GLT8D2 VXN SSR4 LRRC36 GREB1 OMA1 ABCA12 SLC29A2 DPH7 ZNF530 DCAF8L2 RGS11 LPXN C15orf61 DUSP3 CCDC170 DNAI4 NAT14 SMUG1 ASAH2B ULK3 WIPI1 C6orf163 PFDN5 AKR1C3 PDZD4 ACAD9 COLGALT2 PDLIM7 NTAQ1 MZF1 PCSK5 HMGCS1 ISG20L2 SLC44A3 UBIAD1 SPTSSB CYB561 CDC42SE1 TLL2 TMEM91 LHFPL2 EEF2K RBBP8 SELENOM MGST2 TRO DYNLT2B SAT1 SHISA8 SNF8 WDR19 RPS27L WDR97 PHPT1 PRKCD WDR6 CHGB ERI2 FBXW12 STK25 MOK RSPH1 SACK1H ATG12 ZCCHC4 CC2D1A KCNJ11 MCM3 MGMT COA5 ZMAT2 PRKD2 NAPRT RAB40A DDX41 PDLIM5 ZNF302 IMP4 TMEM120B VPS33B ZSCAN25 PTPN18 CYTH2 SLC7A5 VAMP7 SSUH2 RND3 CENPP TTLL9 HELB CAPN2 ZIC1 DSE ZNF273 WDR18 C5 CYP26A1 GSDMB RASD2 EPB41L5 POLE ANKLE1 LDB2 AKNA TMEM223 DIRAS3 PPM1M TBX15 DNAJC21 ZDHHC21 RFNG LSM11 BBS2 HSD17B14 CCDC14 LRRK1 PTGER3 PDE5A CNBD2 GPX4 PDE6B NOMO3 YIPF4 MRPL45 STING1 PARK7 XKR8 HUS1 INSYN2B GLCCI1 CPNE8 UQCRQ ROR1 PTPRM TAC3 CAPZB PACS2 PHC1 YPEL1 ARHGAP15 BRICD5 CXCL12 LGR5 OCLN ACOT12 POPDC2 RPL15 CSAD C1orf162 PTGIS DNAJA4 PDE4DIP SNRNP35 TSPAN17 HARS1 LIAT1 GALNT8 KIF15 RHPN1 WFDC2 TMEM80 CEBPZOS AK9 TRMT13 CEP15 SGCZ TBCCD1 PRRX1 TNFRSF25 EHHADH CCNB1IP1 MYO1B SMARCD3 SP140 ZNF124 SLC27A2 F2RL2 PTGES3L TPST2 ADAMTS19 HSPA1L CNKSR1 ZNF667 RPS7 LGALS8 FUZ DHRS4 HOMER3 NPNT SLC5A12 CAMKV UAP1L1 SHISA7 NDUFS5 SMIM10L2A PAIP2 SLC5A4 SLC29A3 AKR1C2 MXD3 ALS2CL CCDC152 DSCC1 CUZD1 EAF2 COX4I1 CSNK2A2IP TRIOBP TIFA TBX3 APOLD1 WDR72 RPAIN GOLGA7B COG7 MKNK1 RPH3AL DNAH10 TNFSF13B CENPX BET1L STAT4 THBS4 JHY TRPV1 SEMA5B TMEM51 PCSK6 CLDN34 EMC2 CPVL ZNF496 PCSK7 DDRGK1 ARL17A NOL3 CLMN PERP IFTAP TMEM9 PTP4A3 ZNF681 HCN2 TMEM43 SCHIP1 SH3BP2 CFAP44 GGN MCRIP2 ITPRID2 THUMPD1 KAT8 CHRD TMEM138 ARHGAP24 PTGS2 DNAH6 CRHR2 MMP15 MYCN NFYB MTERF4 CENPT RNF138 SFTPC IQUB NMU TC2N CAPS2 NFYC BOLA2B TMEM234 SYF2 TRPV3 AKR1B1 MRPL23 CYFIP1 ZNF154 ASTE1 PARD6A WBP2 NOX4 BIRC3 ANKRD49 UBAC2 C2CD4C ZNF280B SIDT1 TNXB PRKRIP1 LIMA1 ANKRD16 ABRACL IL13RA2 PAWR DDT VILL IFI44 TMED9 IFIT1 ZNF547 ABCC1 SDHD ZDHHC18 ENTREP1 FBXO16 BTG1 NEB CMBL ZNF268 ITGAX CPNE9 SCART1 FCHSD1 PKD2L1 MSTN TBC1D13 CALCOCO1 GARIN1A UPP2 POMP MPG CCNA1 AGPAT2 ANKRD54 SNAI2 ASNS GLB1L3 MRPS18C COA7 AAAS MTMR11 VARS2 GTPBP6 ZNF552 FKBP2 GINM1 PMM1 C1QTNF3 PIWIL4 RPL39 CCDC24 RABEPK TAOK3 RASSF4 DNAH7 FAHD2A MMP23B SPIDR PRC1 GPR173 TEN1 ABCG8 TEKT2 LPAR3 CDK20 DFFA EFHD2 AHR CCNL2 ERCC1 RFX8 SF3A2 SIGMAR1 DPP4 ANKRD9 SLC25A15 TMEM175 FAM193B C17orf107 HPS1 TMEM50B ZNF780B ISOC2 SMIM8 STAT6 LRRC34 ENGASE XKR9 OXGR1 ASS1 ATF7 ADAM12 ATP5IF1 DNAH1 SLIT2 GPR179 RCN1 ROBO3 ITGA8 ITGA1 MLXIPL GYPA SUSD1 PRMT3 TMEM232 KCTD19 COL18A1 TAB1 SLC12A8 ITGA7 COX7A2L GSTK1 SCARA3 PDK2 AKR7A2 ALDH1B1 FDPS TRMT9B DCAF15 DNAJC17 SLC45A2 MYL5 UTP23 FXYD7 APEX1 WDR31 ARRDC1 AGPAT4 NIP7 CEND1 NABP2 UPP1 LAPTM5 CKAP2 ARSA FSD1 RRP7A TNFAIP2 STOML1 ZNF692 DNAAF1 TRMT11 AQP7 RUVBL2 DHX34 WDR91 ISCA2 MED6 C11orf65 ADGRA2 SHROOM2 AIFM2 CASQ1 DTX3 GRID2IP METTL24 SH3PXD2A ZBTB12 FBXO44 DNAH11 TYK2 GMIP NT5C ZNF662 AKT3 DRD3 PLG CFAP47 KCNJ5 CCDC86 TCP11L2 H3C14 SPAG17 TMEM74B SPATA2L SLC3A1 GRINA CKS2 CMSS1 JPT2 STK36 GPR68 FLOT1 PTPRH ATP6V1E2 BFSP1 TMEM14A FBXL12 TRAP1 BAIAP2L1 KPNA2 HERC5 DAW1 WHR1 SFI1 CYTH1 AVEN GDF10 SLX4IP PDXK CDHR2 PPWD1 INSIG1 TPM2 TAS2R31 KCNT1 SAXO4 UBA52 CCDC62 DCK PCDHB12 ELAVL3 RAD54L WASHC2C PLEKHG2 FGF7 C6orf47 SLC8B1 CSTB MYB ZNF48 ZFP62 DYNC2I1 B9D1 AKR7A3 YBX3 CSPG4 RPL19 SMOC2 HYDIN TMEM108 SLC26A8 SIRT3 IL11RA STK31 MCHR1 PPP5C CEP43

Column: pnas.2011884117.sd10.xlsx-Hu_vs__Rh_DiffExpr__FC2_FDR05-Rh_DE_GABA
Genes (1500): PM20D1 FHL2 ZFAND4 ABCC4 FAM43A CCDC190 ATG9B KIAA1210 BBOF1 LRTM3 CRLS1 TERB1 MMP28 PTPN14 APOOL RBM24 SCUBE2 SLC9B2 LPAR1 CCL25 MN1 VWF ZNF804B DCDC2B AKAP5 SYCP3 HSD17B8 FANCM UBE2C SP100 GSTM5 EGLN3 PRAG1 MR1 ST7L EFTUD2 TMEM143 LRRC66 RBKS ZSCAN23 TIAM2 ZWINT RBP3 ATF2 HNMT ZNF429 ACTR5 KIAA0930 S1PR5 TLR5 GFER FAM221B RXFP1 KLF9 GPR137 KLHL33 ANXA5 RHOB STK10 ZNF627 PRIMPOL NFATC2 NECTIN4 MAG SYNDIG1L SAE1 WRAP53 CCNA2 NEK8 FRYL SRR KIF7 SYDE1 PRSS55 FAM9C GLE1 GPC4 NET1 PNPLA4 NT5DC2 TRPS1 ATP11C MRPL13 DOCK5 LIAS NEDD4 SUGCT MTPAP ZFHX3 BRINP3 PMP2 GPN3 ZNF630 CARD10 CHCHD4 ITPKA POLR1B SCTR SFRP1 OGG1 ABITRAM ADA SLC7A11 CDH24 ARSL C16orf96 LMAN1 FGF10 SURF2 SLC10A6 MTMR8 PUS10 STK3 FBXO17 ANKMY2 KCNA1 ZNF347 NOP10 PLCG2 LTBP1 PGAP1 BRCA2 SLC37A2 MSN GMPR WDR54 VWDE CNTNAP4 IGDCC4 KPTN EEF1AKMT1 EXPH5 TNFRSF11A SLX9 ESPL1 IARS1 CCDC127 CDC42EP1 CCND1 MRTO4 AKAP13 ZNF300 POP5 SIX5 RRP1B WDR93 TRMT1L ALG11 FYCO1 NFKBIZ SKIDA1 DBT PDSS1 TET2 DCAF8 COL9A2 NIPAL4 ZSCAN4 SLC25A35 REP15 IQCC CCDC122 SMAD9 ORC5 ZNF691 ABCD2 TBC1D8B MTMR10 OVOL1 BNIP2 RANBP6 PLXNB1 ARRDC2 SPDL1 SYPL1 HFE SLFNL1 BTBD19 RPS8 SERPINB1 LIMK2 SRPK3 RSL1D1 PGAM2 COL5A1 ACSF2 MMP21 PLK1 STK24 TNFAIP8 SLC26A5 ADGRF4 ABO NFE2L3 CTSK CASP1 CHD7 ADSS1 STK38L LUZP2 CNKSR3 MOG CDK2 RSPH10B LAMB3 DCBLD1 ZNF7 WNT9A INF2 PGM1 TEP1 MAT1A KDR FOXP3 FER1L5 SPP1 GALNT15 RETSAT UQCC3 ZNF350 CACNB3 PAEP IL23A PDLIM1 RRAGD AFAP1L1 ZBED8 TXNL4B ACADSB ZNF420 PPP6C MGAM TLL1 ZNF219 PACSIN3 PLAG1 STAB2 CBX2 IL10RA CFAP68 CEP104 CXorf58 HPN CRB2 MEST SLC31A2 VIT VANGL2 IGLL1 LRBA PPP2R1B GPAM RASSF3 CNGB3 RSPO2 MKS1 PLAU SAAL1 RBM41 TTF1 TTLL3 CLGN BAZ1A RDH10 FRMPD2 ADAM8 SLC2A9 NOA1 MTFR2 CD109 SPARC SAMTOR TMEM89 TENT5A BCAS1 AIF1 BHMT POLR3G FRG1 ADGRF3 FOXM1 SCLT1 RBL1 DGKG ANKDD1B CEMIP2 GLT1D1 TMEM202 DHODH CKAP2L STK4 CAMKK1 EPB41L4A ZNF200 F10 CYBA KLHL40 PRKX MRPL15 NADK PREX1 ZNF619 ADAMTSL1 COL24A1 PVALEF SPON1 STAMBPL1 EBI3 ZNF354B MTIF2 ABCA8 PRSS16 ZFHX4 MOB3C SLC35D3 PHF6 MIPEP DDR2 CD163L1 LASP1NB PCSK1 TBC1D23 AAGAB ARAP3 SRSF6 G0S2 MAP3K6 TCAIM INHBB BTBD16 LAMB2 HPS5 HELLS TNFAIP3 BOC UBE2L3 TRADD PRICKLE1 EGR1 CASP3 SNRPD2 CABCOCO1 CNOT10 MAPK13 MIMS1 VAT1 CARD14 SPINK5 BTNL3 RFXANK ANKRD23 TEKTIP1 DPF3 SWT1 SH3RF2 AIM2 ALDH8A1 AQP4 WDR62 SYPL2 TNK1 LRRC69 FABP7 OPLAH IFI27 SMTN CFI MYLK ZSWIM5 HJURP SMIM13 ZNF354C FKBP7 HHIP TMTC2 ELOVL2 ZNF440 UNC5B IL4I1 ADCY10 CCDC83 MYO7A CDH26 PASK TRPM6 NCKAP5 TSACC ITGA6 GCSAML ZSCAN1 ACTN3 TTLL4 TCP11 BCKDHB OSGIN2 NUBPL CDKN1A NANP FGL2 TTC32 IQGAP1 C6orf62 ZCCHC24 HEPH SGMS2 SLC35D1 SYBU SLC2A5 FADS1 PALMD SYDE2 DNAL1 PTMA SLC2A12 COQ10B NDUFA12 PTPN3 COX18 ZFP92 MANEA SLC12A6 TNNC2 SIRT4 PAG1 PIGX GREM1 FAM194C KATNAL1 TP53I11 EFCAB12 SULF2 ZNF14 A2M PUDP MOSPD1 SLC12A9 HIBCH PIGA CERCAM ZNF852 FAT3 CSDC2 SLC26A7 CRB1 HAPLN3 LYPD6B P4HA3 GTF2B HECTD2 NUAK2 SGK1 GDPD1 GOLGA8A PALD1 POGLUT1 PLXDC1 GAS1 ADRA2A PLK4 KRT17 CATSPERG LIN28B HAS3 OPHN1 POFUT3 KCNMB2 SAP18 HLA-E ENPEP BCDIN3D TRIB1 KCNN3 FOXJ2 TMC6 MCCC1 MCUB EFNA1 REEP3 PRDM6 TULP3 CCSAP ATXN7L3B MRC1 PEX12 SLC25A43 MAP3K19 GET1 TCEANC2 PEX3 RORB HDX GALNT6 CD58 RECQL DSC3 F7 CLIP1 RCC1 EYA1 GPBAR1 GPNMB C10orf90 SFT2D1 RCOR1 IFNE DENND1C ANGEL2 THYN1 PLEK TNIP3 COQ4 LCA5 LACC1 DUT THNSL2 CSRP1 EVI5 PLEKHG4B KCTD2 LCA5L PHKB ZNF600 IHO1 CDH17 INHBA WWC3 TGDS STX8 ZDHHC1 PSAT1 PPEF1 CHUK NKD2 CCDC60 ITFG2 DNAI3 TRHR IFITM10 SSPN IFIT1B ERLEC1 EPHA8 ALPK3 DNTT GBGT1 ITGAE RASL11A C19orf44 PCBD2 RPLP2 CBX3 COL9A1 TMOD1 TOPBP1 ZNF468 UACA TSPAN2 LRP4 ADAMTSL4 VSIG10L CCNY RNF213 TMCO6 TSPAN15 ODAD3 FSAF1 COL11A1 GXYLT1 SHQ1 ACBD3 EXOSC5 FCRL3 ANXA2 C8orf48 RGMA DOCK1 ASB5 TEK NDUFB2 ATXN7 PDRG1 VASH2 TXK STAB1 MICALL2 ENPP5 USP46 ALDH1A1 TNS1 MBTD1 CCDC17 MAML2 GINS1 ENDOU MYO7B RTL9 MST1R NBR1 MPZL1 DPH5 CEP162 MIXL1 CEP112 ANKRD31 PDE10A UMODL1 AKAP14 DUSP18 NIM1K CCDC157 PHYH CABP5 TBC1D1 FAM32A TEF SWAP70 CCDC141 FIGNL2 S100A14 TTYH1 CASR EME1 ALDH3A2 KDM3A LARS2 MON1A TGM3 PLEKHO1 KLHL1 CFAP20DC FANCC RAPGEF3 TRIM38 DIAPH2 LY6G5C AK7 GEM ARHGAP21 SETSIP ADAP1 SRRM5 IFNA6 METTL16 SMC1A ANP32B FAM53A PRPF6 LRIG3 SRD5A2 TRIM3 AKR1E2 ZNF620 FES POFUT1 PER2 CDO1 ZNF225 LAMB4 SDR42E1 ORC6 CCDC178 MCUR1 SLC2A10 PROP1 WIPF1 HNRNPUL2 MEIOB FAAP24 PHKA1 MRPL1 LRRIQ3 BTG3 CTNNA3 CFAP157 ERO1B RPL35A THTPA PLLP LAPTM4A SMYD2 SPRED1 USP15 SHROOM1 SMAD3 SLC12A4 FRRS1 PLEKHM3 ADGRV1 SEZ6L SLC9B1 ZUP1 TSPYL5 NYAP2 NAALADL2 UBE2Q2 PTCHD1 OLFML2B TPX2 SAMSN1 GABRA3 LYRM4 ENTPD1 SALL3 NHSL1 RPA1 CAPN14 B3GNT2 TRMT10B FERMT1 TSGA10 SIGLEC1 RCOR2 TTC27 ZNF45 ERI1 CDH20 CFAP210 DLC1 KLHL14 GCNT4 TTC23L PNLDC1 FTSJ3 PADI2 SMOC1 SMU1 SPMIP7 TSPEAR ABCG2 RCVRN BTN3A2 CCNH KCTD12 UBA7 NOP16 SIPA1 DDX3X RAB11FIP2 SLITRK5 USP44 SP110 RGS22 MME FAM9B TLR4 RAD9B ZNF536 ZNF680 CTNS LRRC61 DHRS7B NOSTRIN CRYZ ACTN2 NPAS4 APLF CENPM SLC60A1 SCN5A RMND1 MMD2 TTC6 PSPC1 DGKB VWA3B PARP4 BRD8 TOMM34 SNX11 CARMIL2 CARD6 METAP1D DCUN1D2 BTG2 ZNF442 TMEM154 TMEM235 RASGEF1B C3orf52 ALKAL2 FBXL13 CRIM1 MRPL48 MTRF1L MEGF10 AFG2A PPA1 SLC25A30 CPSF1 TTN CDK15 TMEM87A NXT2 RTTN SEPHS1 ADAMTS3 DQX1 MT-CYB REELD1 DHX35 ARAP2 IL12RB2 LBR ESR1 HAAO LMO2 MED27 ABCA4 PTPN6 SH3TC2 ZNF114 MPV17L2 ZBTB7C SIRT1 SLC43A1 DHH DDO TRAF5 COL4A5 TUBD1 HTATIP2 MAP2K6 POU2AF3 REST RAMP1 FGD2 ATG16L2 LSM3 C18orf54 GFAP RBMS1 HS3ST5 LPAR6 EGFL6 CHMP5 RTKN2 SEC61A2 SPPL2A VANGL1 PIGB MCEE HNRNPA0 C5orf34 CHIC1 NELL1 ZNF107 TMEM60 GAB3 IL20RA TNS3 ZNF556 SLCO2A1 NECAB1 ACOT11 BCL2L11 BAMBI SLC67A2 SH3D19 TMEM135 RAD21L1 ACP7 TDRD7 CERKL KCNIP3 IFT88 HEG1 GLRX2 RWDD4 TRAF4 LGALS4 ARMC9 KL RACGAP1 ALOXE3 CDK5 TADA1 SEMA5A PPP1R35 TIMM22 CD22 ASPA TRIP10 NPIPB2 COL4A4 PRSS22 PLCD4 PRKD3 RUFY1 H2BC12 CAPN11 ARHGAP28 PLCXD2 HMGA2 SNX29 FILIP1L CAVIN1 STC1 KIF23 DNAJC22 CYP1B1 SLC39A11 DACT1 ITPRIPL1 MIS18A EIF1AY FOXO1 MMAA NDUFB10 C21orf91 LAMA4 PECR FKBP10 TRIM21 LZTFL1 PRSS41 DCDC1 SLC1A1 KCNJ2 MYCBPAP FAM227B LAMA1 ZNF717 EXT2 PYCR1 C17orf58 ELMO3 TRDN ZNF704 RAD9A NOD1 SERAC1 DYNC2H1 DNASE2 SLC1A3 APRT PGCKA1 ALDH6A1 KCNJ10 MPZL3 TERF1 NTHL1 AEBP1 HMCN1 PGM3 CEP295 IGFL1 POLR1E PYGM GALNT12 KLHL4 ADAMTS6 COL14A1 SMC4 ITGA2 LAMA3 CRIP3 DENND3 CENPK CCDC88C GPR37 COL5A2 CCT6B UQCRFS1 S1PR1 NEDD1 BPIFC CHD1L ABCC6 BTG4 SHISA3 LZTS1 MYBPC3 ZNF19 AMMECR1 SURF1 IGFBP2 N4BP2 SMIM30 CYBRD1 PPP1R14C POU3F3 CENPE SOSTDC1 CCDC138 SERPINB8 EDARADD MYH7 NHSL3 HEATR6 PTPRB ARC BDNF RBM45 FMNL3 ECRG4 FCGRT MEIS2 GREB1L CYYR1 OSTC STYK1 STMND1 PLVAP KLHL5 TBL1Y TYW3 HYCC1 IL13RA1 USP13 ZNF57 HPF1 MRPL49 IL6R SLC7A6 MPP3 PTCD2 HS3ST1 MTHFD2 METTL4 SHBG AGBL2 PNPLA3 RASGRP3 VWC2 ITGA4 SLC38A9 DSC2 PANX1 ZFP2 MYO19 ABCB4 MATN1 ANGPTL6 GLIPR1 SETDB2 PLXNB3 NETO2 ATP6V1C2 ZNF624 SPATA1 VIM MXRA8 SMYD3 ABCA13 ARL14EP ZNF239 TMEM68 DNAH9 CCNE2 MAOA DRC7 CINP TTC16 RSPH10B2 PRDX3 PTHLH GPR37L1 ZNF454 EFCAB5 SMPD2 BTN3A3 CAV2 FUOM MAF CA10 GPANK1 HEPHL1 CFAP57 KCNG2 PIGP OPALIN WDR3 CATSPER2 UQCC5 TNFAIP6 XRCC4 ZSCAN18 COL15A1 RNF38 MAP3K20 CHRNA7 CPSF3 FSTL1 MAIP1 AGA NEK9 TTC21A SLC19A2 ZNF16 NRIP2 GNLY TMEM126A SRL DUSP16 LVRN CCL4L2 CACNG6 INPP5A CFAP418 SPATA19 RBM4B NUDT13 NAA16 CR1 C12orf56 GIMAP4 CCDC185 IFI6 SLC26A6 GRTP1 CHAC2 ASRGL1 PODN CECR2 BST1 CCDC77 EFEMP2 WBP4 CNGA3 CFAP43 BCHE RFTN2 OGFRL1 SRPK1 LCP2 ZRANB3 SERPINB13 IRAK3 MXRA5 EPHA5 CCBE1 AGBL1 ATP10B HSD11B1 CTNNAL1 ECT2 STKLD1 DCLK3 FEM1C ZNF311 PLEKHD1 NUDT8 VLDLR YAF2 TMTC4 AKAIN1 CASP8 MYT1 PLGRKT SOWAHA TANGO6 PLIN1 CTSS TENT5C ANKRD29 CARNS1 MPC2 TRMT61B PRSS8 WTIP TCTN1 RPS4Y2 ID4 GGCX SMC5 NUDT12 CYP2J2 DSC1 ACE FAM117B C12orf42 LINGO3 BTF3L4 AP4E1 GPATCH11 ABHD12B WDR36 TSSK4 UFD1 NCR1 ST18 HOMER1 BMP4 ANXA3 PATL2 OPRM1 TEC WRN DNAAF8 SCUBE1 SHOC2 ZNF669 PALM ARMH1 TMTC1 EFEMP1 STK38 ZSCAN9 KLHDC4 MYPN TDRD12 PGBD2 ADAM9 ZNF92 SNX9 HECTD3 MAPKAPK3 CYP17A1 FAM151B FN1 CARD8 LIPG SNTG2 TTC38 IRS2 RNF121 ASB2 SPATA22 TXN2 MOCS2 EMILIN1 EHD1 UCK2 C6 ZNF26 EVPL MSLN COL6A2 MGME1 RDH12 ACSBG1 TTYH2 AGRN DNAI7 ZC3H12B IMPACT DAAM2 DCAF10 MYCT1 LOXL3 ZNF81 PDYN ZNF222 ZMYND12 BFAR FBXW8 SLC5A10 DNAAF4 CA14 KHK KLK1 ST13 GOLGA6C OAS3 SP7 CORIN PPIL6 P3H2 CAPN12 GTF2A2 TPTE2 USF3 APBB1IP AXL REDIC1 METTL18 DRC1 C15orf40 XRCC3 TBCEL TMEM186 MMEL1 ZNF185 SLC9A3 HEATR3 PPP1R13L CILK1 ZFP36L2 PLEKHG1 UBE2G1 KIF14 PLA2G4B TSHZ2 WDR46 RBM27 METTL25B AK8 SLC12A3 NBPF4 FAIM ATP23 TMEM64 CACNA1F SNRNP48 PLCB2 CSRP2 FGF2 TMEM106C ADAMTSL3 NDUFA1 TP53I3 AIRE S100A1 KLF3 PTH2R HS6ST3 SPATA45 SPATS1 NRG4 WDSUB1 SMO HSD17B6 TMT1A PIWIL1 PLEKHB1 DSG2 ETAA1 FGF1 TRAFD1 NR1I3 TMPRSS7 PAQR6 L3MBTL4 SEC14L5 JCHAIN PAOX TAFA1 FKBP5 HSPB6 RFC2 THBS1 FANCF SENP2 NDUFB6 LRCH1 ATP8B3 SENP3 DYDC2 SIMC1 SLC25A40 ULBP3 TNC TNIP2 ECE1 CC2D2B ARSD FMOD WNT7B NHSL2 NOPCHAP1 ARL9 P2RX5 C8orf34 EFS COP1 SBSN CTCF HNRNPAB PDZD7 OXCT2 CPS1 ZNF670 ANKRD34B ZNF790 UGT8 MVB12B POLH CCDC73 ANKZF1 FILIP1 FANCA BEND6 CREB3L3 ACTN1 SIDT2 CDH19 LITAF HORMAD2 PPFIBP2 DYDC1 GGH DNASE1L2 PCDH12 MAPRE2 GRP CNTN6 TMEM176A TGFBR1 RIOK2 MAP7D3 ARHGAP22 F2RL1 HK3 CHRNB1 ISLR2 ZNF214 PXDC1 ALG6 PHKG2 CAV1 KLHDC8B PDZRN4 ASPM CA4 ATOH8 CASP6 ARRDC3 ABCC3 JAML NCAPH BPNT1 ITGA11 DCAF4L1 HDHD3 GOLGA6A GKAP1 CBY1 ZNF134 NUP155 MFGE8 ZNF227 PREX2 PCDHB1 GPR26 TRIM63 CCN5 EDA2R FRMD4A ADGRG1 BLOC1S2 CEP57L1 CDC25A NFIA GUCY2D TMEM82 ITGB4 BEND4 DYRK4 TEX15 TIMM10 PLXNC1 STC2 PDE3A ENPP2 SMAD4 MEGF11 CIMIP5 BORCS7 PLEKHF2 KCNJ1 ZNF566 MCM2 SHROOM4 TSPAN11 BRDT SLC24A3 RPA3 RRAS2 TEDC1 THEMIS2 F2 RBM44 LEMD1 SPAG6 SH3PXD2B RGR MRPL39 PDE9A GJA1 TP53INP1 CISD1 LRIG1 MLLT11 LTBR FAT4 PGM2 PRTG ANTXR2 TNN CD163 CCDC181 RWDD2A C5orf63 TMBIM1 FUCA1 LIN7C WFIKKN1 UBAC1 BMP3 DCUN1D3 PTEN C6orf89 FAM170A SRPX2 ALG8 ERICH2 PLEKHH2 PDE7B CXXC5 CATIP
